Source: Rummagene, which extracts columns of genes from supplementary tables. Genes are given as human symbols even where the study used another organism, and not in the table's order.

Genes (2036): AAGAB, AAMP, AAR2, AARS2, AASDHPPT, AASS, ABCF1, ABCF2, ABCF3, ABHD10, ABHD11, ABI1, ABI2, ABL2, ABRAXAS2, ACACA, ACAD9, ACADM, ACADSB, ACIN1, ACLY, ACO2, ACOT9, ACSF3, ACSS1, ACSS2, ACTMAP, ACTN1, ACTN4, ACTR1A, ACTR2, ACTR3, ACTR8, ACYP1, ADAR, ADD1, ADD3, ADISSP, ADK, ADNP, ADSL, AFDN, AGAP3, AGFG1, AGL, AGO2, AGPS, AHCY, AHCYL2, AIFM1, AIMP2, AIP, AK3, AKR7A2, ALAD, ALDH16A1, ALDH18A1, ALDH1B1, ALDH1L2, ALDH4A1, ALDH6A1, ALDOA, ALDOC, ALKBH3, ALKBH5, AMDHD2, AMOT, AMPD2, ANK2, ANK3, ANKFY1, ANKHD1, ANKLE2, ANKRD17, ANKRD39, ANKRD52, ANKRD54, ANKS1A, ANKZF1, ANP32E, ANXA11, ANXA5, ANXA6, AP1B1, AP1G2, AP1M1, AP2A1, AP2A2, AP2B1, AP2M1, AP3B1, AP3D1, AP3M1, AP3S1, APAF1, API5, ARAF, ARAP1, ARCN1, ARFGAP2, ARFIP1, ARFIP2, ARG2, ARHGAP17, ARHGAP35, ARHGAP5, ARHGEF1, ARHGEF2, ARHGEF7, ARID1A, ARIH1, ARIH2, ARK2N, ARMC6, ARNT, ARPC1A, ARPC1B, ARPC2, ARPC3, ARPC4, ARPIN, ASCC2, ASCC3, ASMTL, ASNS, ASS1, ATG2B, ATG3, ATG7, ATIC, ATP5F1A, ATP5F1B, ATP5PD, ATP5PO, ATP6V1A, ATP6V1H, ATXN2, ATXN2L, AUH, AURKA, AURKB, AUTS2, AVEN, AVL9, BABAM1, BABAM2, BAG2, BAG3, BAG6, BAIAP2L1, BBS7, BCAS2, BCAS3, BCAT2, BCKDHA, BCKDHB, BCKDK, BCL9, BCLAF1, BCOR, BCR, BICD2, BLOC1S1, BLVRB, BOD1L1, BOLA1, BPHL, BRAT1, BRCA1, BRCC3, BRD2, BRD4, BRK1, BSG, BTAF1, BUB1, BUB3, BUD31, BYSL, BZW2, C12orf57, C17orf75, C19orf25, C1QBP, C1orf35, CA2, CAB39, CAD, CALR, CALU, CAMK2D, CAMK2G, CAMKK1, CAMSAP3, CAND1, CAND2, CANX, CAP1, CAP2, CAPN1, CAPNS1, CAPRIN1, CAPZA1, CAPZB, CARM1, CARS1, CARS2, CASK, CASKIN2, CASP2, CASP6, CASP7, CAT, CBL, CBS, CCAR2, CCDC124, CCDC22, CCDC50, CCDC6, CCDC85C, CCDC93, CCNB1, CCNH, CCNK, CCNL1, CCNT1, CCT2, CCT3, CCT4, CCT5, CCT6A, CCT7, CCT8, CDC25C, CDC37, CDC42EP1, CDC45, CDC5L, CDC73, CDK1, CDK12, CDK2, CDK4, CDK5, CDK6, CDK7, CDK9, CDKN2A, CELF1, CEP170, CEP41, CEP55, CERT1, CFAP298, CHD1L, CHD4, CHD8, CHEK1, CHERP, CHID1, CHORDC1, CHTF18, CHTF8, CHUK, CIAO1, CIAO2B, CIAO3, CIP2A, CKAP4, CKAP5, CKB, CKMT1A, CKS1B, CKS2, CLASP1, CLASP2, CLCA1, CLINT1, CLNS1A, CLP1, CLPB, CLPP, CLPX, CLTC, CLUH, CMC2, CMTR1, CNDP2, CNN2, CNN3, CNOT1, CNOT10, CNOT3, CNOT4, CNOT9, CNPY2, COA4, COA7, COASY, COLGALT1, COMMD2, COMMD3, COMMD6, COMMD8, COMMD9, COPA, COPB1, COPB2, COPE, COPG1, COPG2, COPS2, COPS3, COPS4, COPS5, COPS6, COPS7A, COPS7B, COPS8, COPZ1, COQ8A, CORO1B, CORO1C, CORO7, COX4I1, COX5A, COX5B, CPNE1, CPOX, CPSF1, CPSF2, CPSF3, CPSF4, CPSF6, CPSF7, CRAT, CRBN, CREG1, CRKL, CRLF3, CRTAP, CRTC2, CRTC3, CRYZ, CRYZL1, CS, CSDE1, CSE1L, CSK, CSNK1A1, CSNK1D, CSNK1E, CSNK2A2, CSNK2B, CSRP2, CSTB, CSTF1, CSTF2, CSTF2T, CSTF3, CTBP1, CTBP2, CTDP1, CTH, CTNNA1, CTNNB1, CTNNBL1, CTNND1, CTPS1, CTPS2, CTR9, CTSB, CTSC, CTSD, CTTN, CUL1, CUL2, CUL3, CUL4A, CUL4B, CUTC, CWF19L2, CYC1, CYFIP1, CYFIP2, CYLD, DACH1, DARS1, DARS2, DAZAP1, DBNL, DBR1, DBT, DCAF1, DCAF10, DCAF7, DCAF8, DCP1A, DCP1B, DCTN2, DCTN4, DCTPP1, DDB1, DDI2, DDX1, DDX17, DDX19A, DDX20, DDX21, DDX39A, DDX39B, DDX42, DDX46, DDX49, DDX5, DDX59, DDX6, DENND4C, DENR, DERA, DGKZ, DHRS11, DHTKD1, DHX15, DHX16, DHX29, DHX30, DHX34, DHX36, DHX38, DHX40, DHX9, DIAPH2, DIAPH3, DICER1, DIP2B, DIS3, DIS3L2, DKC1, DLD, DLG1, DLGAP5, DNAAF5, DNAJA1, DNAJA2, DNAJA3, DNAJB1, DNAJB11, DNAJC10, DNASE2, DNM1L, DNM2, DNMT1, DNPEP, DOCK1, DOCK11, DOCK7, DPP9, DPYSL2, DPYSL3, DPYSL4, DPYSL5, DRG1, DSP, DTYMK, DVL2, DYNC1H1, DYNC1I2, DYNLL1, EARS2, ECI1, ECPAS, EDC3, EDC4, EDF1, EEF1A2, EEF1B2, EEF1D, EEF1G, EEF2, EEF2K, EEFSEC, EFTUD2, EGLN1, EHD1, EHD4, EIF1, EIF2A, EIF2B2, EIF2B3, EIF2B4, EIF2B5, EIF2D, EIF2S1, EIF2S2, EIF3A, EIF3B, EIF3D, EIF3E, EIF3F, EIF3H, EIF3I, EIF3L, EIF4A1, EIF4A3, EIF4E, EIF4E2, EIF4ENIF1, EIF4G1, EIF4G2, EIF5, EIF5B, ELAC2, ELAVL1, ELL, ELMO2, ELOA, ELOB, ELOC, ELP1, ELP2, ELP3, ELP4, ELP5, EMD, EML4, ENAH, ENO1, ENY2, EP300, EPB41, EPB41L2, EPB41L3, EPRS1, EPS15L1, EPS8, ERAL1, ERBIN, ERCC1, ERCC2, ERCC6L, ERH, ERP44, ESPL1, ESYT1, ETF1, ETHE1, ETNK1, EWSR1, EXOC7, EXOSC1, EXOSC4, EXOSC6, EXOSC8, EXOSC9, EZR, F8A1, FAM117B, FAM120B, FAM50A, FAM76A, FAM91A1, FANCD2, FANCI, FARSA, FARSB, FASN, FASTKD2, FASTKD4, FASTKD5, FAU, FBL, FBRS, FBRSL1, FBXL15, FBXL18, FBXL19, FBXO3, FCHSD2, FECH, FEM1B, FERMT2, FHIT, FHL1, FIP1L1, FKBP10, FKBP14, FKBPL, FLAD1, FLII, FLNA, FLNB, FLNC, FMR1, FN3KRP, FNBP1, FNBP1L, FNTB, FOXC1, FOXK1, FOXK2, FPGS, FRA10AC1, FSCN1, FSTL1, FTH1, FUBP1, FUBP3, FUS, FXR1, G3BP1, G3BP2, G6PD, GABARAP, GABARAPL2, GAK, GALK1, GANAB, GAPDH, GAPVD1, GART, GATAD2B, GATB, GBE1, GBF1, GCFC2, GCLC, GCN1, GEMIN5, GFM1, GFM2, GFPT1, GGH, GGPS1, GIGYF2, GIPC1, GIT1, GIT2, GLA, GLCCI1, GLDC, GLRX3, GLS, GLUL, GMDS, GMPPA, GMPPB, GMPS, GNB1, GNE, GNL1, GNL3L, GNPDA1, GNPNAT1, GOPC, GPHN, GPI, GPKOW, GPS1, GPSM1, GRB10, GRB2, GRK2, GRN, GRSF1, GSK3B, GSPT1, GSR, GSTK1, GTF2E1, GTF2E2, GTF2F1, GTF2F2, GTF2H4, GTF2I, GTF3C4, GTF3C5, GTPBP1, GTPBP10, GTPBP3, H4C1, HADHA, HADHB, HARS2, HAUS1, HAUS5, HAUS6, HBS1L, HCFC1, HDAC1, HDAC6, HDDC2, HDDC3, HDHD3, HDHD5, HDLBP, HECA, HECTD1, HELB, HELLS, HELZ, HEXIM1, HGH1, HGS, HINT1, HIP1R, HK1, HK2, HLCS, HMBS, HMG20A, HMGB1, HMGB2, HMGCS1, HMMR, HNRNPA0, HNRNPA2B1, HNRNPA3, HNRNPD, HNRNPF, HNRNPH1, HNRNPH2, HNRNPH3, HNRNPK, HNRNPL, HNRNPLL, HNRNPM, HNRNPR, HNRNPU, HNRNPUL1, HOMER1, HOMER2, HOOK3, HOXA5, HPRT1, HSD17B4, HSD17B8, HSDL2, HSP90AA1, HSP90AB1, HSP90B1, HSPA12A, HSPA4L, HSPA5, HSPA8, HSPA9, HSPD1, HSPE1, HSPH1, HTRA2, HTT, HUS1, HUWE1, IARS1, IBA57, ID4, IDE, IDH1, IDH2, IDH3A, IDH3B, IDH3G, IFRD2, IFT74, IGBP1, IGF2BP1, IGF2BP2, IGF2BP3, IGF2R, IK, ILF2, ILF3, ILK, IMPDH1, IMPDH2, INIP, INPP4A, INPPL1, INTS13, INTS14, INTS3, INTS7, INTS9, IP6K1, IPO11, IPO4, IPO5, IPO7, IPO8, IPO9, IQGAP1, IQSEC1, IRAK1, IRF2BP1, IRF2BP2, IRF2BPL, IRF3, IRS4, ISOC2, ITCH, IVD, IVNS1ABP, IWS1, JMJD4, JMJD6, KAT8, KATNA1, KCTD1, KCTD15, KCTD9, KDM1A, KDM3B, KEAP1, KGD4, KHDC4, KHDRBS1, KHSRP, KIF13B, KIF15, KIF1A, KIF1C, KIF2A, KIF2C, KIF3A, KIF4A, KIF5B, KIF7, KIFBP, KIN, KLC1, KLC2, KLC4, KLHL9, KPNA2, KPNA3, KPNA4, KPNB1, KTI12, KYAT1, LACTB2, LAGE3, LANCL1, LANCL2, LARP1, LARS2, LDHA, LDHB, LEO1, LGALSL, LGMN, LIMA1, LIMD1, LIMS1, LIN7C, LLGL1, LMNA, LMNB1, LMO4, LONP1, LPP, LRBA, LRCH2, LRCH3, LRPAP1, LRPPRC, LRRC40, LRRC47, LRRC59, LRWD1, LSG1, LSM12, LSM14A, LSM3, LTV1, LUC7L, LUC7L2, LUC7L3, LYRM4, MADD, MAGI3, MALT1, MAML1, MAN2B1, MAN2C1, MAP1S, MAP2K2, MAP3K2, MAP3K7, MAP4, MAP4K5, MAPK1, MAPK14, MAPK3, MAPKAPK2, MAPRE1, MAPRE2, MAPRE3, MAPT, MARS2, MAT2A, MAT2B, MATR3, MAZ, MCAT, MCCC2, MCM2, MCM3, MCM4, MCM5, MCM6, MCM7, MCMBP, MCRIP1, MCTS1, MDH2, ME2, MEAK7, MED1, MED15, MED20, MED23, MEMO1, MEPCE, METTL1, METTL26, METTL2B, METTL3, MFAP1, MICALL1, MID1, MID1IP1, MIEF1, MIER1, MINPP1, MIOS, MIPEP, MKI67, MKRN2, MLST8, MMS19, MMUT, MNAT1, MOCOS, MOCS3, MORC3, MPG, MPI, MPP1, MPP2, MPP7, MRE11, MRI1, MRPL12, MRPL14, MRPL17, MRPL39, MRPL46, MRPL53, MRPS11, MRPS23, MRPS28, MRPS34, MRPS35, MRPS9, MSH2, MSH3, MSH6, MSTO1, MTA2, MTAP, MTERF3, MTG1, MTHFD1, MTHFD1L, MTHFD2, MTIF3, MTM1, MTMR1, MTMR2, MTMR6, MTOR, MTREX, MTRR, MVK, MYCBP, MYDGF, MYH10, MYH9, MYL6, N4BP1, NAA10, NAA20, NAA25, NAA30, NAA35, NAA38, NAA40, NACC1, NADK, NADK2, NADSYN1, NAF1, NAGK, NAMPT, NANS, NAP1L1, NAP1L4, NARF, NARS1, NARS2, NCAPD2, NCAPD3, NCAPG, NCAPG2, NCAPH, NCBP1, NCBP2, NCBP3, NCK2, NCKAP1, NCKIPSD, NCOA2, NCOA5, NCOR1, NCOR2, NDRG1, NDRG3, NDUFA5, NDUFA6, NDUFA8, NDUFAF7, NDUFS2, NDUFS3, NDUFS6, NDUFV2, NEDD1, NEDD8, NEFM, NEK7, NEK9, NELFE, NFKB1, NFKB2, NFS1, NFX1, NGLY1, NHERF1, NIBAN2, NIF3L1, NIPSNAP1, NIPSNAP2, NIPSNAP3A, NISCH, NIT1, NKRF, NLE1, NMD3, NME1, NME4, NME7, NMT1, NMT2, NOB1, NOC4L, NONO, NOP10, NOP14, NOP58, NOPCHAP1, NOSIP, NOTCH2, NPLOC4, NPM1, NRF1, NSF, NSFL1C, NSMCE3, NSMCE4A, NSUN2, NSUN4, NSUN5, NT5C, NT5C2, NT5DC1, NT5DC2, NT5DC3, NUB1, NUBPL, NUCB1, NUCB2, NUCLEOLIN, NUDC, NUDCD1, NUDCD3, NUDT16, NUDT19, NUDT2, NUDT21, NUDT5, NUDT8, NUDT9, NUF2, NUFIP2, NUMB, NUMBL, NUP107, NUP133, NUP153, NUP155, NUP188, NUP205, NUP214, NUP37, NUP43, NUP88, NUP93, NUP98, NUSAP1, NXF1, OAT, OBSL1, OCRL, OGFOD1, OGFR, OGT, ORC2, ORC3, ORC4, ORC5, OSBP, OSBPL11, OSBPL6, OSBPL9, OSGEP, OSTF1, OTUD4, OTUD5, OTUD7B, OXSM, P3H1, P3H3, P4HA1, P4HB, PAAF1, PABIR1, PABPC1, PABPC4, PACSIN2, PACSIN3, PAF1, PAFAH1B1, PAFAH1B2, PAFAH1B3, PAICS, PAIP1, PAK2, PAK4, PALD1, PALLD, PALS1, PANK4, PAPOLA, PAPOLG, PAPSS1, PAPSS2, PARD3, PARD6B, PARG, PARP1, PARS2, PARVB, PASK, PATL1, PBDC1, PBX2, PC, PCBD1, PCBP1, PCBP2, PCF11, PCID2, PCIF1, PCK2, PCMT1, PCNA, PCNP, PCYT2, PDAP1, PDCD2, PDCD2L, PDE12, PDHA1, PDHB, PDHX, PDIA3, PDIA4, PDIA5, PDIA6, PDK1, PDK3, PDLIM1, PDLIM3, PDLIM5, PDLIM7, PDP1, PDPR, PDS5A, PDS5B, PDXP, PDZD11, PELO, PEPD, PES1, PFAS, PFKL, PFKM, PFKP, PGD, PGM3, PGRMC1, PHACTR4, PHAX, PHB1, PHB2, PHF3, PHF5A, PHF6, PHGDH, PHKA1, PHKG2, PI4KA, PI4KB, PIAS1, PIK3C2A, PIK3C3, PIK3R4, PIP4K2A, PIP4K2C, PITHD1, PITRM1, PJA2, PKM, PLCB3, PLCG1, PLD3, PLEKHA5, PLK1, PLOD1, PLOD2, PLOD3, PLPBP, PLRG1, PLS3, PM20D2, PMPCB, PNP, PNPO, PNPT1, POFUT1, POLA1, POLA2, POLD1, POLD2, POLD3, POLDIP2, POLDIP3, POLE, POLE2, POLE3, POLR1A, POLR1C, POLR1F, POLR2A, POLR2B, POLR2C, POLR2L, POLR3C, POLR3E, POLR3F, POP1, POP4, PPA1, PPA2, PPAT, PPFIA1, PPHLN1, PPIA, PPIB, PPIH, PPIL1, PPIL2, PPIL4, PPIP5K2, PPM1A, PPM1B, PPM1F, PPM1G, PPOX, PPP1CA, PPP1CB, PPP1R10, PPP1R13L, PPP1R8, PPP2CA, PPP2R1A, PPP2R2A, PPP2R5C, PPP3CA, PPP6C, PPP6R1, PPP6R3, PPT1, PQBP1, PRDX1, PRDX2, PRDX3, PRDX4, PRIM1, PRIM2, PRKAA1, PRKAA2, PRKAB1, PRKACA, PRKAR2A, PRKCI, PRKCSH, PRMT1, PRMT3, PRMT5, PRPF18, PRPF19, PRPF38A, PRPF38B, PRPF39, PRPF4, PRPF40A, PRPF8, PRPS1, PRPS2, PRPSAP1, PRPSAP2, PRRC2A, PRRC2B, PRRC2C, PSAP, PSMA1, PSMA2, PSMA3, PSMA5, PSMA6, PSMB1, PSMC1, PSMC2, PSMC3, PSMC4, PSMC5, PSMC6, PSMD1, PSMD10, PSMD11, PSMD12, PSMD13, PSMD14, PSMD2, PSMD3, PSMD6, PSMD7, PSMD9, PSME3, PSMF1, PSPC1, PSPH, PTBP1, PTBP2, PTBP3, PTCD3, PTK2, PTPN11, PTPN2, PTPN23, PTPN9, PTPRF, PTS, PUF60, PUM1, PUS1, PUS7L, PXK, PYCR1, PYCR2, PYCR3, PYGB, PYGL, QKI, QRICH1, QRSL1, QTRT1, QTRT2, R3HDM1, RAB11FIP5, RAB21, RAB3GAP1, RAB3GAP2, RABEPK, RACK1, RAD18, RAD21, RAD51C, RAD54L2, RADX, RAE1, RAF1, RAMAC, RAN, RANBP1, RANBP2, RANBP3, RANGAP1, RAPGEF6, RAPH1, RARS1, RASA1, RAVER1, RAVER2, RBBP4, RBBP7, RBM10, RBM12, RBM12B, RBM14, RBM15, RBM17, RBM22, RBM25, RBM26, RBM27, RBM3, RBM33, RBM39, RBM4, RBM6, RBSN, RCC1, RCC2, RCN1, RCN2, RDX, REL, RELCH, REPIN1, REPS1, RFC2, RFC3, RFC4, RFC5, RFK, RIC8A, RILPL1, RIMOC1, RING1, RIOK1, RIOK2, RIOX2, RIPK1, RIPK2, RIPOR1, RMC1, RNASET2, RNF10, RNF138, RNF181, RNF2, RNF20, RNF214, RNF25, RNF40, RNGTT, RNMT, RNPEP, RO60, ROBO1, ROCK1, RPA1, RPA2, RPAP1, RPAP2, RPIA, RPL10, RPL10A, RPL11, RPL12, RPL13, RPL14, RPL15, RPL17, RPL18, RPL18A, RPL19, RPL21, RPL22, RPL22L1, RPL23, RPL23A, RPL24, RPL26, RPL27, RPL27A, RPL29, RPL3, RPL30, RPL31, RPL32, RPL35, RPL36, RPL38, RPL4, RPL5, RPL6, RPL7, RPL7A, RPL8, RPL9, RPLP2, RPN1, RPP14, RPP25L, RPP30, RPP40, RPRD1A, RPRD1B, RPRD2, RPS10, RPS11, RPS12, RPS13, RPS14, RPS15A, RPS16, RPS17, RPS18, RPS19, RPS2, RPS20, RPS21, RPS23, RPS24, RPS25, RPS26, RPS27, RPS27L, RPS3, RPS3A, RPS4X, RPS5, RPS6, RPS6KA1, RPS6KA3, RPS6KA5, RPS6KB1, RPS7, RPS8, RPS9, RPSA, RPTOR, RPUSD2, RPUSD3, RRM1, RSRC2, RSU1, RTCB, RTF2, RTRAF, RUFY1, RUVBL1, RUVBL2, RXRB, SAAL1, SAC3D1, SAFB, SALL2, SAMHD1, SAP130, SAP30, SAR1A, SAR1B, SARS2, SART1, SASS6, SATB1, SBF1, SBNO1, SCAF4, SCAF8, SCAPER, SCLY, SCML2, SCRIB, SCYL1, SDF2L1, SDF4, SDHA, SEC13, SEC16A, SEC23A, SEC23B, SEC23IP, SEC24A, SEC24B, SEC24C, SEC24D, SEC31A, SEH1L, SERBP1, SERPINH1, SETD2, SETD7, SETDB1, SETMAR, SF1, SF3A1, SF3A2, SF3A3, SF3B1, SF3B2, SF3B3, SF3B4, SF3B5, SF3B6, SFPQ, SFSWAP, SGF29, SGSH, SHMT1, SHMT2, SHOC2, SHPK, SIN3A, SIRAL1, SIX4, SKIC2, SKIC3, SKIC8, SKP1, SKP2, SLAIN1, SLC25A5, SLC3A2, SLC4A2, SLIRP, SLK, SLTM, SLX9, SMAD2, SMAD4, SMAD5, SMARCA5, SMARCB1, SMARCC1, SMARCE1, SMC1A, SMC2, SMC3, SMC4, SMC5, SMC6, SMG1, SMG5, SMG8, SMG9, SMU1, SNAP29, SNAPIN, SND1, SNRNP200, SNRNP40, SNRNP70, SNRPA, SNRPA1, SNRPC, SNRPD1, SNRPD2, SNRPD3, SNRPE, SNTB2, SNUPN, SNW1, SNX18, SNX27, SORD, SOS1, SP1, SPAG9, SPART, SPAST, SPC24, SPEN, SPIN1, SPINDOC, SPTAN1, SPTBN1, SRGAP2, SRP14, SRP54, SRP68, SRP72, SRP9, SRRM2, SRRT, SRSF1, SRSF10, SRSF11, SRSF2, SRSF3, SRSF6, SRSF7, SRSF9, SSB, SSBP1, SSRP1, STAG2, STAM, STAM2, STARD7, STAT1, STAT3, STAU1, STIP1, STK25, STK38, STRAP, STRN4, STUB1, STXBP1, STXBP2, SUCLG1, SUGP1, SUPT4H1, SUPT5H, SUPT6H, SUPV3L1, SUZ12, SWAP70, SYMPK, SYNCRIP, TAB1, TAB2, TACC3, TACO1, TAF15, TAF7, TANGO6, TAOK1, TAOK3, TARBP1, TARDBP, TARS2, TBC1D10A, TBC1D15, TBC1D22A, TBC1D4, TBC1D5, TBCD, TBK1, TBL1XR1, TBL3, TBPL1, TCAF1, TCERG1, TCF20, TCF25, TCP1, TDRD7, TELO2, TFAP4, TFB2M, TFCP2, TFIP11, TFRC, THADA, THAP11, THOC2, THOC3, THOP1, THRAP3, THUMPD3, TIAL1, TIMCC, TIMELESS, TIPRL, TJAP1, TJP1, TJP2, TKT, TLE3, TLE4, TLK2, TLN1, TMA16, TMEM102, TMOD3, TMPO, TNIK, TNIP1, TNPO1, TNPO2, TNPO3, TNRC6B, TOE1, TOLLIP, TONSL, TOP3B, TOPBP1, TOX4, TP53, TP53BP2, TP53RK, TPP1, TPP2, TPR, TPRKB, TPX2, TRA2A, TRA2B, TRAF2, TRAF6, TRAP1, TRAPPC8, TRIM21, TRIM24, TRIM25, TRIM28, TRIM3, TRIM33, TRIM65, TRIP10, TRIP12, TRIP4, TRIP6, TRMT10A, TRMT11, TRMT112, TRMT2A, TRMT6, TRMT61A, TRMU, TRPT1, TSC2, TSEN34, TSEN54, TSG101, TSLIG2, TSLIG3A, TSLIG3B, TSN, TSR1, TSSC4, TTC1, TTC28, TTC4, TTC9C, TTF2, TTI2, TTLL12, TUBA1C, TUBB, TUBB2A, TUBB2B, TUBB4A, TUBB4B, TUBB6, TUBB8, TUBGCP2, TUBGCP3, TUFM, TUT4, TWF1, TWF2, TXLNA, TXLNG, TXNDC12, TXNDC5, TXNDC9, TXNRD2, TYW3, U2AF1, U2AF2, U2SURP, UBA1, UBA6, UBAP2, UBAP2L, UBE2O, UBE2T, UBE2Z, UBE4A, UBL5, UBP1, UBR1, UBR2, UBXN7, UCHL3, UCHL5, UCKL1, UFD1, UGDH, UGGT1, UGP2, UNC119B, UNC45A, UNG, UPF1, UPF2, UPF3B, UQCRC1, UQCRC2, UQCRH, URGCP, USO1, USP10, USP11, USP15, USP16, USP19, USP22, USP24, USP28, USP38, USP39, USP4, USP47, USP48, USP7, USP8, USP9X, UTRN, VARS1, VARS2, VAV2, VCP, VCPIP1, VDAC1, VDAC2, VGLL4, VIM, VPS11, VPS16, VPS25, VPS26A, VPS26B, VPS29, VPS33A, VPS35, VPS36, VPS45, VPS4A, VPS51, VWA8, WAC, WAPL, WARS1, WARS2, WASF1, WASF2, WASHC5, WASL, WBP11, WDHD1, WDR1, WDR18, WDR33, WDR4, WDR43, WDR44, WDR47, WDR48, WDR5, WDR6, WDR70, WDR77, WDR82, WIPF2, WRAP53, WRNIP1, WTAP, XPNPEP1, XPO1, XPO4, XPO5, XPO6, XPO7, XRCC3, XRCC5, XRCC6, XRN1, XRN2, XYLB, YAE1, YAP1, YARS1, YARS2, YLPM1, YTHDC2, YTHDF1, YTHDF2, YTHDF3, YWHAE, YWHAG, YY1, ZC3H14, ZC3H15, ZC3H4, ZC3H7A, ZC3HAV1, ZC3HAV1L, ZFP91, ZGPAT, ZHX2, ZMIZ1, ZMIZ2, ZNF143, ZNF207, ZNF24, ZNF318, ZNF503, ZNF579, ZNF598, ZNF638, ZNF703, ZNF787, ZNHIT2, ZPR1, ZRANB2, ZW10, ZWILCH, ZYX
Column: 41557_2025_1915_MOESM3_ESM.xlsx-2-Unnamed_22

Paper: PMC12580328 (part 1 of 3)
